Gene lists read by software from the paper's tables and supplementary files (Rummagene). Names were converted to human gene symbols, whatever the organism studied; row order is not kept.

Genes (16): TOP1, POLR2A, RPL30, GUSB, RPL19, PSMD2, ACTB, EEF1A1, LRP10, B2M, ACTA1, GAPDH, RPLP0, YWHAZ, CALD1, RPL27
Column: 11033_2020_6066_MOESM3_ESM.docx-0-Reference_gene_1
Caption: (DOCX 39 kb)

Genes (9): GAPDH, ACTB, POLR2A, ARHGDIA, SDHA, RPL13A, RPL30, B2M, RPL32
Column: 11033_2020_6066_MOESM3_ESM.docx-0-Reference_gene_2
Caption: (DOCX 39 kb)

Genes (12): RPL13A, OXTR, UBC, B2M, ACTB, TOP1, CYC1, GAPDH, EIF4A2, YWHAZ, ATP5F1B, SDHA
Column: 11033_2020_6066_MOESM2_ESM.docx-0-Gene_name
Caption: (DOCX 14 kb)

Genes (16): EEF1A1, ACTB, YWHAZ, POLR2A, GAPDH, PSMD2, RPLP0, RPL27, LRP10, TOP1, RPL32, RPL30, B2M, RPL13A, ACTA1, RPL19
Column: 11033_2020_Article_6066.nxml--Gene_symbol
Caption: title (n = 3), studies using other expression techniques and not qPCR (n = **2**)  Gene stability values as determined by NormFinder and geNorm algorithms (rankings in parenthesis)CYC1ATP5BYWHAZGAPDHEIFA2SDHARP13ATOP1ACTBUBCB2M18S

Genes (9): UBC, YWHAZ, ACTB, ATP5F1B, CYC1, SDHA, GAPDH, B2M, TOP1
Column: 11033_2020_Article_6066.nxml--Gene_name

Paper: PMC7884357
